Source: Rummagene, which extracts columns of genes from supplementary tables. Genes are given as human symbols even where the study used another organism, and not in the table's order.

Genes (10): VEGFA EIF4E CD68 SMG7 RPLP1 SPP1 EIF4A1 RPL9 PABPC1 RPL39L
Column: ms9-86-7147.nxml-Table_1-Gene_symbol

Paper: PMC11623866
